Paper: PMC12807213
Source: Rummagene, which extracts columns of genes from supplementary tables. Genes are given as human symbols even where the study used another organism, and not in the table's order.

Column: v1.xml-TABLE_1-Chromosome
Genes (6): C2, C3, C4A, C5, C7, C9

Column: v1.xml-TABLE_2-Chromosome; TPG2-14-e20078-s001.xlsx-Supplemental_Table_S10-Unnamed_2; TPG2-14-e20078-s001.xlsx-Supplemental_Table_S11-Unnamed_2
Genes (7): C2, C3, C4A, C5, C6, C7, C9
